Paper: PMC9620745
Gene lists read by software from the paper's tables and supplementary files (Rummagene). Names were converted to human gene symbols, whatever the organism studied; row order is not kept.

Column: mmc2.xlsx-Table_S3_Differentially_express-Unnamed_0; mmc2.xlsx-Table_S3_Differentially_express-ensembl
Caption: genes were selected based on an adjusted p value <0.05 and are summarized in **Table S3**  Table S3. Summary of differentially expressed genes, related to Figure 3
Genes (970): AARD, AARSD1, ABCA4, ABCD2, ABO, ABTB2, ACAA2, ACTR3B, ACVR1C, ADAMTS4, ADAMTS6, ADAMTS9, ADAMTSL2, ADCYAP1R1, ADGRB2, ADGRD1, ADM, ADM5, ADORA1, ADRA1A, ADRA1B, ADRA2A, ADRA2C, ADRB1, AGER, AGMAT, AHR, AJAP1, AKAP17A, AKAP5, ALPK1, ALX4, AMBN, AMH, AMZ1, ANGPT1, ANKDD1A, ANKRD18B, ANKRD30B, ANKRD35, ANKRD55, ANKRD6, ANKRD66, ANXA6, APELA, APOL4, ARHGAP20, ARHGAP22, ARHGAP25, ARHGAP45, ARHGAP9, ARHGEF3, ARPP21, ARSI, ASMTL, ATL3, ATOH1, ATOH7, ATP2B2, ATP2B3, AVPR1A, AVPR1B, B3GAT2, BAG2, BARX1, BCAT1, BDNF, BHLHA15, BLACAT1, BMP4, BMP6, BMPER, BPHL, BRICD5, BTC, BTN3A3, BTNL9, C12orf60, C17orf107, C18orf54, C1QL2, C1QL3, C1orf115, C4orf50, C5orf63, C6, C7orf57, C8orf34, CA12, CABP1, CABP7, CACNA1E, CACNA1G, CACNA2D1, CACNA2D3, CACNG3, CACNG6, CALB1, CALB2, CALN1, CAPG, CARMIL1, CASQ1, CAVIN1, CAVIN2, CBLN1, CBS, CCDC125, CCDC152, CCDC163, CCDC169, CCDC170, CCDC187, CCDC57, CCDC9B, CCKAR, CCKBR, CCN3, CCND2, CCSAP, CCSER1, CD101, CD163, CD302, CD44, CD5, CD70, CDH13, CDH20, CDH4, CDK18, CDK5RAP3, CDKN1C, CDON, CDS1, CEBPZOS, CELSR1, CEMIP, CERS3, CES1, CFAP107, CFAP126, CFAP157, CFAP20DC, CFAP251, CFAP45, CFAP52, CFAP73, CFAP99, CFTR, CGNL1, CGREF1, CHAC1, CHD5, CHD9NB, CHL1, CHN1, CHORDC1, CHP2, CHPF, CHRDL1, CHRM1, CHRNB4, CHST2, CHST8, CIMAP1B, CIMIP1, CLDN1, CLDN19, CLDN2, CLDN3, CLDN5, CLEC18A, CLIC6, CLMP, CLUL1, CLVS1, CMTM7, CNDP1, CNGA3, CNKSR1, CNPY1, CNTLN, CNTN3, CNTN6, COL11A1, COL16A1, COL1A2, COL21A1, COL22A1, COL4A5, COL4A6, COL7A1, COL9A2, COLEC12, CP, CPA4, CPAMD8, CPLX2, CPNE4, CPNE5, CPNE6, CPT1B, CPXM1, CPXM2, CRABP2, CREB3L4, CREG2, CRH, CRHR2, CRIM1, CROCC2, CRYBA1, CRYGC, CRYGD, CRYZ, CSRNP1, CSRP1, CXCL12, CXCL14, CXXC1, CYP1B1, CYP27C1, CYP4V2, CYRIA, CYYR1, DAB2, DAW1, DBH, DBX2, DCDC2, DCLK3, DDC, DDR2, DDX39B, DDX60L, DEMA1, DEPDC7, DEPP1, DGCR6, DHRSX, DIRAS3, DISP3, DKK2, DKK3, DLC1, DLEU7, DLK1, DNAH11, DNAJA4, DNAJC15, DNASE2, DND1, DOC2B, DOCK10, DOCK6, DOCK9, DOK3, DOK5, DPP10, DPP6, DPPA4, DRC8, DRD1, DSCAM, DUSP5, DUSP6, ECRG4, EDAR, EEF2, EFHB, EFHC2, EFHD1, EFNA5, EGFL7, EGFL8, EGR3, EID3, EIF4A1, ELAC1, ELFN2, ELMOD1, ELN, EMB, EMP1, EMX1, EMX2, EN1, ENPEP, ENTPD2, EPAS1, EPB41L3, EPDR1, ERBB4, ERMN, ERV3-1, ERVK3-1, ESM1, ESPN, ETV5, EZR, FABP3, FAIM2, FAM135B, FAM163B, FAM216B, FAM241A, FAM78B, FAM81B, FAS, FASTKD1, FAT4, FBXO27, FBXO32, FCRL3, FDXR, FGD5, FGF10, FGF12, FGF17, FGF19, FGF3, FGF7, FGFR2, FIBCD1, FIGNL2, FIRRM, FLRT2, FMNL2, FMO1, FNDC4, FOLH1, FOLR1, FOS, FOSB, FOSL2, FOXD1, FOXD3, FOXL2, FOXL2NB, FRZB, FSTL5, FTCD, GABBR2, GABRA2, GABRA4, GABRA5, GABRB1, GADL1, GALNT18, GAS7, GBP1, GBX1, GBX2, GDA, GDF5, GEM, GFRA1, GFY, GLDN, GLI1, GLP1R, GNAL, GPC1, GPD1, GPR12, GPR156, GPR17, GPR27, GPR37, GPR39, GPR61, GRAMD1B, GRAMD2B, GRB14, GREB1, GREB1L, GRHL1, GRIA1, GRIN1, GRM3, GRM4, GRM7, GSG1L, GSTO2, H1-2, H2AJ, H2BC12, H2BC15, H3C6, HDC, HES1, HES3, HESX1, HEY1, HEY2, HIF3A, HLA-DPB1, HLA-DQB1, HLA-DQB2, HLA-DRB1, HLA-F, HMGCS2, HOATZ, HOPX, HOXA5, HOXB9, HPCA, HPCAL1, HRH2, HRK, HS3ST4, HSD17B2, HSD17B8, HSPA1A, HSPA1L, HSPA2, HTR2C, HTR5A, HYPK, IAPP, ICAM5, IER3, IFI44, IFI44L, IFIT2, IGDCC3, IGF1, IGFBP5, IGFBP7, IGSF21, IL13RA2, IL17RB, IL1R1, IL1RAPL2, IL33, IL5RA, ILDR2, INAVA, INHBB, INSM2, INSRR, IPO7, IQCE, IQCH, IRF8, IRX6, ISLR, ITLN2, JMJD7-PLA2G4B, JUNB, KANK4, KCNA1, KCNA4, KCNA5, KCNC2, KCNE5, KCNIP1, KCNIP2, KCNIP3, KCNJ13, KCNK1, KCNK9, KCNS2, KCNS3, KCNT1, KCTD8, KDR, KDSR, KIAA2012, KIF12, KIF25, KIRREL3, KISS1R, KL, KLHDC7A, KRABD5, KREMEN1, L1TD1, LAG3, LAMA2, LAMA3, LAMB1, LAMC2, LGI4, LGR4, LHFPL2, LIFR, LIN28A, LIN28B, LINGO3, LMAN1, LNX1, LOC102724560, LOC102725191, LOC400499, LOX, LOXHD1, LPAR4, LPCAT2, LPIN3, LRATD2, LRP1B, LRP2, LRRC1, LRRC37A2, LRRC3B, LRRC71, LRRC75A, LRRN2, LRTM2, LTBP3, LY6E, LY6G5B, LYNX1, LYPD1, LYPD6B, MAB21L1, MALT1, MAMDC4, MAMSTR, MAOA, MAP1LC3C, MAP3K19, MAPK13, MARCO, MASP1, MATK, MBOAT1, ME1, ME2, MED16, MED18, MEIOB, MELTF, MEOX1, MEST, MET, MFAP4, MFNG, MGAT5B, MGST1, MISP3, MITF, MLIP, MMRN1, MNS1, MOCOS, MSX1, MT2A, MT3, MTHFS, MTTP, MUSK, MX2, MYH7, MYO1D, MYOM2, NAALAD2, NARS1, NBPF14, NBPF15, NBPF3, NECTIN3, NEFL, NEFM, NEK5, NES, NEUROD2, NEUROD6, NEUROG2, NFATC1, NFATC2, NFIA, NFIB, NFIX, NFKBIZ, NGEF, NID2, NKX1-2, NKX6-1, NKX6-2, NNAT, NOS1, NOTCH2, NOX4, NPAS2, NPAS4, NPIPB2, NPIPB4, NPPA, NPR3, NPTX1, NPY, NPY1R, NPY5R, NR3C1, NRGN, NTN1, NTRK1, NTS, NTSR1, NUDT13, NWD2, OBSCN, OCA2, ODAD1, OLFM1, OLIG1, OLIG2, ONECUT1, ONECUT2, ONECUT3, OSTN, OTOF, OTOGL, OTP, P3H2, PABPN1, PALMD, PAPPA, PAPPA2, PAQR5, PARD3B, PARP10, PAX1, PAX2, PAX5, PCDHA10, PCDHA2, PCDHA3, PCDHB12, PCDHB13, PCDHB14, PCDHB15, PCDHB5, PCDHB6, PCDHB8, PCDHGA2, PCDHGA8, PCDHGB1, PCDHGB4, PCDHGB5, PCDHGC3, PDE2A, PDE3A, PDE3B, PDE5A, PDE8B, PDGFRB, PDYN, PDZRN3, PEA15, PENK, PFDN5, PHF24, PHLDA1, PHOX2A, PHYHIP, PIGN, PIP5K1B, PKIB, PLA2G4B, PLA2G4C, PLAAT3, PLAC9, PLAT, PLAUR, PLCB1, PLCD1, PLCXD3, PLGLB1, PLP2, PMCH, PMEL, PMS1, PNPO, POLI, POMC, POMZP3, PON2, POSTN, POTEE, POTEF, POU3F2, PPFIA4, PPFIBP2, PPIP5K2, PPP1R16B, PPP1R17, PRDM1, PRELP, PRKCE, PRKCQ, PRND, PROKR2, PRORP, PRR29, PRR5L, PRSS23, PRUNE2, PSMD5, PTCH1, PTCH2, PTGFRN, PTGR1, PTH1R, PTH2R, PTHLH, PTPN3, PTPRC, PTPRH, PTPRM, PTPRN2, PTPRR, PTPRU, PTX3, PUS7L, QNG1, RAB26, RAB3B, RAB6D, RAB7B, RAMP1, RAPGEF3, RARG, RASAL1, RASD2, RASGEF1A, RASGEF1C, RASGRF1, RASGRP1, RAX, RBFOX1, RBFOX3, RBM25, RBP1, RBPMS, RBPMS2, RDH10, REC8, RGN, RGPD2, RGS9BP, RHOJ, RIBC2, RIC3, RIMBP2, RMDN2, RNF152, RNF212, ROBO3, ROR2, RPE65, RPL22L1, RSPH1, RTN4RL1, RTTN, RUBCNL, RXRG, RYR2, S1PR3, SALL4, SCART1, SCFD2, SCG2, SCUBE3, SDR16C5, SEC11C, SEC14L2, SEL1L3, SERINC5, SERPINB8, SETD9, SGK1, SGPP2, SH3GL2, SH3RF1, SH3RF3, SH3TC2, SHBG, SHISA3, SHISA9, SHROOM1, SIGIRR, SIK1, SIM1, SIRPB1, SLA, SLC13A4, SLC15A4, SLC16A6, SLC17A7, SLC17A8, SLC1A3, SLC24A4, SLC25A13, SLC25A21, SLC25A34, SLC25A43, SLC2A11, SLC2A5, SLC35D2, SLC35F2, SLC39A12, SLC4A10, SLC4A11, SLC4A5, SLC5A12, SLC5A7, SLC6A15, SLC6A17, SLC6A20, SLC6A7, SLC7A2, SLC7A8, SLCO1A2, SLCO1B1, SLCO6A1, SMAD4, SMS, SMYD2, SNCA, SNCB, SNRNP48, SNTB1, SOCS6, SOWAHA, SOX10, SOX15, SP140L, SPAG6, SPATA2L, SPATC1L, SPHKAP, SPINK5, SPINT2, SPMIP1, SPMIP2, SPOCK2, SPON1, SPPL2C, SPTB, SPTBN4, SST, SSTR2, ST3GAL1, ST6GAL2, ST8SIA3, ST8SIA5, STEAP1, STK33, STON2, STOX1, STRIP2, STUM, SULF1, SUSD5, SV2B, SV2C, SYN2, SYNJ2, SYNM, SYNPR, SYTL4, TAFA5, TBC1D15, TBC1D4, TBCK, TCERG1L, TDRD7, TEKT1, TERT, TES, TGFA, TGFBR2, THBS3, THEM4, THEM6, THSD1, TIA1, TJP2, TLE1, TLR1, TLR5, TM4SF1, TMBIM1, TMBIM4, TMEM132C, TMEM132E, TMEM151A, TMEM158, TMEM200C, TMEM229B, TMEM45A, TMEM72, TMEM91, TMTC1, TMX3, TNC, TNFAIP2, TNFRSF14, TNK1, TNS1, TP53I3, TP53INP1, TRH, TRIL, TRIM61, TRIM71, TRPC6, TRPM3, TSHZ1, TSPAN5, TSPAN9, TSPO, TSPYL5, TSTD1, TTC12, TTLL10, TTN, TUBE1, TXNL1, TYMP, TYW1B, TYW3, UNC13C, UNC5A, UPP1, UPP2, USH1C, USP44, UVRAG, VARS2, VAV3, VIP, VIT, VSIG1, VWA3A, VWA3B, WDR38, WDR72, WFDC3, WFIKKN2, WIF1, WSCD2, XCL1, XDH, XRRA1, ZBED1, ZCCHC2, ZDHHC11, ZFP3, ZFPM2, ZMYND10, ZNF132, ZNF185, ZNF248, ZNF280D, ZNF385B, ZNF502, ZNF558, ZNF560, ZNF572, ZNF578, ZNF692, ZNF835, ZNG1A, ZP3, ZXDA

Column: mmc2.xlsx-Table_S3_Differentially_express-hgnc_symbol
Caption: genes were selected based on an adjusted p value <0.05 and are summarized in **Table S3**  Table S3. Summary of differentially expressed genes, related to Figure 3
Genes (973): AARD, AARSD1, ABCA4, ABCD2, ABO, ABTB2, ACAA2, ACTR3B, ACVR1C, ADAMTS4, ADAMTS6, ADAMTS9, ADAMTSL2, ADCYAP1R1, ADGRB2, ADGRD1, ADM, ADM5, ADORA1, ADRA1A, ADRA1B, ADRA2A, ADRA2C, ADRB1, AGER, AGMAT, AHR, AJAP1, AKAP17A, AKAP5, ALPK1, ALX4, AMBN, AMH, AMZ1, ANGPT1, ANKDD1A, ANKRD18B, ANKRD30B, ANKRD35, ANKRD55, ANKRD6, ANKRD66, ANXA6, APELA, APOL4, ARHGAP20, ARHGAP22, ARHGAP25, ARHGAP45, ARHGAP9, ARHGEF3, ARPP21, ARSI, ASMTL, ATL3, ATOH1, ATOH7, ATP2B2, ATP2B3, AVPR1A, AVPR1B, B3GAT2, BAG2, BARX1, BCAT1, BDNF, BHLHA15, BLACAT1, BMP4, BMP6, BMPER, BPHL, BRICD5, BTC, BTN3A3, BTNL9, C12orf60, C17orf107, C18orf54, C1QL2, C1QL3, C1orf115, C4orf50, C5orf63, C6, C7orf57, C8orf34, CA12, CABP1, CABP7, CACNA1E, CACNA1G, CACNA2D1, CACNA2D3, CACNG3, CACNG6, CALB1, CALB2, CALN1, CAPG, CARMIL1, CASQ1, CAVIN1, CAVIN2, CBLN1, CBS, CCDC125, CCDC152, CCDC163, CCDC169, CCDC170, CCDC187, CCDC57, CCDC9B, CCKAR, CCKBR, CCN3, CCND2, CCSAP, CCSER1, CD101, CD163, CD302, CD44, CD5, CD70, CDH13, CDH20, CDH4, CDK18, CDK5RAP3, CDKN1C, CDON, CDS1, CEBPZOS, CELSR1, CEMIP, CERS3, CES1, CFAP107, CFAP126, CFAP157, CFAP20DC, CFAP251, CFAP45, CFAP52, CFAP73, CFAP99, CFTR, CGNL1, CGREF1, CHAC1, CHD5, CHL1, CHN1, CHORDC1, CHP2, CHPF, CHRDL1, CHRM1, CHRNB4, CHST2, CHST8, CIMAP1B, CIMIP1, CLDN1, CLDN19, CLDN2, CLDN3, CLDN5, CLEC18A, CLIC6, CLMP, CLUL1, CLVS1, CMTM7, CNDP1, CNGA3, CNKSR1, CNPY1, CNTLN, CNTN3, CNTN6, COL11A1, COL16A1, COL1A2, COL21A1, COL22A1, COL4A5, COL4A6, COL7A1, COL9A2, COLEC12, CP, CPA4, CPAMD8, CPLX2, CPNE4, CPNE5, CPNE6, CPT1B, CPXM1, CPXM2, CRABP2, CREB3L4, CREG2, CRH, CRHR2, CRIM1, CROCC2, CRYBA1, CRYGC, CRYGD, CRYZ, CSRNP1, CSRP1, CXCL12, CXCL14, CXXC1, CYP1B1, CYP27C1, CYP4V2, CYRIA, CYYR1, DAB2, DAW1, DBH, DBX2, DCDC2, DCLK3, DDC, DDR2, DDX39B, DDX60L, DEMA1, DEPDC7, DEPP1, DGCR6, DHRSX, DIRAS3, DISP3, DKK2, DKK3, DLC1, DLEU7, DLK1, DNAH11, DNAJA4, DNAJC15, DNASE2, DND1, DOC2B, DOCK10, DOCK6, DOCK9, DOK3, DOK5, DPP10, DPP6, DPPA4, DRC8, DRD1, DSCAM, DUSP5, DUSP6, ECRG4, EDAR, EEF2, EFHB, EFHC2, EFHD1, EFNA5, EGFL7, EGFL8, EGR3, EID3, EIF4A1, ELAC1, ELFN2, ELMOD1, ELN, EMB, EMP1, EMX1, EMX2, EN1, ENPEP, ENTPD2, EPAS1, EPB41L3, EPDR1, ERBB4, ERMN, ERV3-1, ERVK3-1, ESM1, ESPN, ETV5, EZR, FABP3, FAIM2, FAM135B, FAM163B, FAM216B, FAM241A, FAM78B, FAM81B, FAS, FASTKD1, FAT4, FBXO27, FBXO32, FCRL3, FDXR, FGD5, FGF10, FGF12, FGF17, FGF19, FGF3, FGF7, FGFR2, FIBCD1, FIGNL2, FIRRM, FLRT2, FMNL2, FMO1, FNDC4, FOLH1, FOLR1, FOS, FOSB, FOSL2, FOXD1, FOXD3, FOXL2, FOXL2NB, FRZB, FSTL5, FTCD, GABBR2, GABRA2, GABRA4, GABRA5, GABRB1, GADL1, GALNT18, GAS7, GBP1, GBX1, GBX2, GDA, GDF5, GEM, GFRA1, GFY, GLDN, GLI1, GLP1R, GNAL, GPC1, GPD1, GPR12, GPR156, GPR17, GPR27, GPR37, GPR39, GPR61, GRAMD1B, GRAMD2B, GRB14, GREB1, GREB1L, GRHL1, GRIA1, GRIN1, GRM3, GRM4, GRM7, GSG1L, GSTO2, H1-2, H2AJ, H2BC12, H2BC15, H3C6, HDC, HES1, HES3, HESX1, HEY1, HEY2, HFE, HIF3A, HLA-DPB1, HLA-DQB1, HLA-DQB2, HLA-DRB1, HLA-F, HMGCS2, HOATZ, HOPX, HOXA5, HOXB9, HPCA, HPCAL1, HRH2, HRK, HS3ST4, HSD17B2, HSD17B8, HSPA1A, HSPA1L, HSPA2, HTR2C, HTR5A, HYPK, IAPP, ICAM5, IER3, IFI44, IFI44L, IFIT2, IGDCC3, IGF1, IGFBP5, IGFBP7, IGSF21, IL13RA2, IL17RB, IL1R1, IL1RAPL2, IL33, IL5RA, ILDR2, INAVA, INHBB, INSM2, INSRR, IPO7, IQCE, IQCH, IRF8, IRX6, ISLR, ITLN2, JMJD7-PLA2G4B, JUNB, KANK4, KCNA1, KCNA4, KCNA5, KCNC2, KCNE5, KCNIP1, KCNIP2, KCNIP3, KCNJ13, KCNK1, KCNK9, KCNS2, KCNS3, KCNT1, KCTD8, KDR, KDSR, KIAA2012, KIF12, KIF25, KIRREL3, KISS1R, KL, KLHDC7A, KRABD5, KREMEN1, L1TD1, LAG3, LAMA2, LAMA3, LAMB1, LAMC2, LGI4, LGR4, LHFPL2, LIFR, LIN28A, LIN28B, LINGO3, LMAN1, LNX1, LOX, LOXHD1, LPAR4, LPCAT2, LPIN3, LRATD2, LRP1B, LRP2, LRRC1, LRRC37A2, LRRC3B, LRRC71, LRRC75A, LRRN2, LRTM2, LTBP3, LY6E, LY6G5B, LYNX1, LYPD1, LYPD6B, MAB21L1, MALT1, MAMDC4, MAMSTR, MAOA, MAP1LC3C, MAP3K19, MAPK13, MARCO, MASP1, MATK, MBOAT1, ME1, ME2, MED16, MED18, MEIOB, MELTF, MEOX1, MEST, MET, MFAP4, MFNG, MGAT5B, MGST1, MISP3, MITF, MLIP, MMRN1, MNS1, MOCOS, MSX1, MT-ND6, MT2A, MT3, MTHFS, MTTP, MUSK, MX2, MYH7, MYO1D, MYOM2, NAALAD2, NARS1, NBPF14, NBPF15, NBPF3, NECTIN3, NEFL, NEFM, NEK5, NES, NEUROD2, NEUROD6, NEUROG2, NFATC1, NFATC2, NFIA, NFIB, NFIX, NFKBIZ, NGEF, NID2, NKX1-2, NKX6-1, NKX6-2, NNAT, NOS1, NOTCH2, NOX4, NPAS2, NPAS4, NPIPB2, NPIPB4, NPPA, NPR3, NPTX1, NPY, NPY1R, NPY5R, NR3C1, NRGN, NTN1, NTRK1, NTS, NTSR1, NUDT13, NWD2, OBSCN, OCA2, ODAD1, OLFM1, OLIG1, OLIG2, ONECUT1, ONECUT2, ONECUT3, OSTN, OTOF, OTOGL, OTP, P3H2, PABPN1, PAK6, PALMD, PAPPA, PAPPA2, PAQR5, PARD3B, PARP10, PAX1, PAX2, PAX5, PCDHA10, PCDHA2, PCDHA3, PCDHB12, PCDHB13, PCDHB14, PCDHB15, PCDHB5, PCDHB6, PCDHB8, PCDHGA2, PCDHGA8, PCDHGB1, PCDHGB4, PCDHGB5, PCDHGC3, PDE2A, PDE3A, PDE3B, PDE5A, PDE8B, PDGFRB, PDYN, PDZRN3, PEA15, PENK, PFDN5, PHF24, PHLDA1, PHOX2A, PHYHIP, PIGN, PIP5K1B, PKIB, PLA2G4B, PLA2G4C, PLAAT3, PLAC9, PLAT, PLAUR, PLCB1, PLCD1, PLCXD3, PLGLB1, PLP2, PMCH, PMEL, PMS1, PNPO, POLI, POMC, POMZP3, PON2, POSTN, POTEE, POTEF, POU3F2, PPFIA4, PPFIBP2, PPIP5K2, PPP1R16B, PPP1R17, PRDM1, PRELP, PRKCE, PRKCQ, PRND, PROKR2, PRORP, PRR29, PRR5L, PRSS23, PRUNE2, PSMD5, PTCH1, PTCH2, PTGFRN, PTGR1, PTH1R, PTH2R, PTHLH, PTPN3, PTPRC, PTPRH, PTPRM, PTPRN2, PTPRR, PTPRU, PTX3, PUS7L, QNG1, RAB26, RAB3B, RAB6D, RAB7B, RAMP1, RAPGEF3, RARG, RASAL1, RASD2, RASGEF1A, RASGEF1C, RASGRF1, RASGRP1, RAX, RBFOX1, RBFOX3, RBM25, RBP1, RBPMS, RBPMS2, RDH10, REC8, RGN, RGPD2, RGS9BP, RHOJ, RIBC2, RIC3, RIMBP2, RMDN2, RNF152, RNF212, ROBO3, ROR2, RPE65, RPL22L1, RPSA2, RSPH1, RTN4RL1, RTTN, RUBCNL, RXRG, RYR2, S1PR3, SALL4, SCART1, SCFD2, SCG2, SCUBE3, SDR16C5, SEC11C, SEC14L2, SEL1L3, SERINC5, SERPINB8, SETD9, SGK1, SGPP2, SH3GL2, SH3RF1, SH3RF3, SH3TC2, SHBG, SHISA3, SHISA9, SHROOM1, SIGIRR, SIK1, SIM1, SIRPB1, SLA, SLC13A4, SLC15A4, SLC16A6, SLC17A7, SLC17A8, SLC1A3, SLC24A4, SLC25A13, SLC25A21, SLC25A34, SLC25A43, SLC2A11, SLC2A5, SLC35D2, SLC35F2, SLC39A12, SLC4A10, SLC4A11, SLC4A5, SLC5A12, SLC5A7, SLC6A15, SLC6A17, SLC6A20, SLC6A7, SLC7A2, SLC7A8, SLCO1A2, SLCO1B1, SLCO6A1, SMAD4, SMS, SMYD2, SNCA, SNCB, SNRNP48, SNTB1, SOCS6, SOWAHA, SOX10, SOX15, SP140L, SPAG6, SPATA2L, SPATC1L, SPATS1, SPHKAP, SPINK5, SPINT2, SPMIP1, SPMIP2, SPOCK2, SPON1, SPPL2C, SPTB, SPTBN4, SST, SSTR2, ST3GAL1, ST6GAL2, ST8SIA3, ST8SIA5, STEAP1, STK33, STON2, STOX1, STRIP2, STUM, SULF1, SUSD5, SV2B, SV2C, SYN2, SYNJ2, SYNM, SYNPR, SYTL4, TAFA5, TBC1D15, TBC1D4, TBCK, TCEAL6, TCERG1L, TDRD7, TEKT1, TERT, TES, TGFA, TGFBR2, THBS3, THEM4, THEM6, THSD1, TIA1, TJP2, TLE1, TLR1, TLR5, TM4SF1, TMBIM1, TMBIM4, TMEM132C, TMEM132E, TMEM151A, TMEM158, TMEM200C, TMEM229B, TMEM45A, TMEM72, TMEM91, TMTC1, TMX3, TNC, TNFAIP2, TNFRSF14, TNK1, TNS1, TP53I3, TP53INP1, TRH, TRIL, TRIM61, TRIM71, TRPC6, TRPM3, TSHZ1, TSPAN5, TSPAN9, TSPO, TSPYL5, TSTD1, TTC12, TTLL10, TTN, TUBE1, TXNL1, TYMP, TYW1B, TYW3, UNC13C, UNC5A, UPP1, UPP2, USH1C, USP44, UVRAG, VARS2, VAV3, VIP, VIT, VSIG1, VWA3A, VWA3B, WDR38, WDR72, WFDC3, WFIKKN2, WIF1, WSCD2, XCL1, XDH, XRRA1, ZBED1, ZCCHC2, ZDHHC11, ZFP3, ZFPM2, ZMYND10, ZNF117, ZNF132, ZNF185, ZNF248, ZNF280D, ZNF385B, ZNF502, ZNF558, ZNF560, ZNF572, ZNF578, ZNF692, ZNF835, ZNG1A, ZP3, ZXDA
